Gene lists read by software from the paper's tables and supplementary files (Rummagene). Names were converted to human gene symbols, whatever the organism studied; row order is not kept.

Genes (6): BAG6, C6orf47, CLIC1, GPANK1, MSH5, PRB3
Column: 11032_2025_1543_MOESM1_ESM.docx-0-Group

Paper: PMC11802937
